Paper: PMC8815061
Source: Rummagene, which extracts columns of genes from supplementary tables. Genes are given as human symbols even where the study used another organism, and not in the table's order.

Column: can-21-1903_table_s1-s3_suppst1-st3.xlsx-TableS2_SNPs_associated_with_CH-gene; can-21-1903_table_s1-s3_suppst1-st3.xlsx-TableS2_SNPs_associated_with_CH-gene_id
Caption: Table S1-S3  Click here for additional data file
Genes (33): AIFM3, C14orf132, CAGE1, CBLB, CHTF18, COP1, DEF8, DMPK, EIF4EBP2, ERGIC1, HERC2, HPSE, IDH3A, ISYNA1, ITPR1, KCNIP4, LEPROTL1, MEGF11, MIPEP, MSH2, MSR1, NEUROD4, OR10H4, OTUD3, PLCB1, PRR5, PRR5-ARHGAP8, SAP30BP, SARAF, SERINC2, SETD1A, STXBP2, TBC1D4

Column: can-21-1903_table_s1-s3_suppst1-st3.xlsx-TableS3_CH_associated_eQTLs-gene_id; can-21-1903_table_s1-s3_suppst1-st3.xlsx-TableS3_CH_associated_eQTLs-gene_name
Caption: Table S1-S3  Click here for additional data file
Genes (7): CAMSAP3, FANCA, HPSE, MBOAT4, OTUD3, SARAF, STXBP2
